Source: Rummagene, which extracts columns of genes from supplementary tables. Genes are given as human symbols even where the study used another organism, and not in the table's order.

Genes (8): BDNF, BGLAP, DMP1, DSPP, MAP2, NEFL, NGF, VEGFA
Column: mmc1.docx-0-Abbreviations

Genes (5): BIRC3, ITGA5, LAMA3, ROCK1, VAV3
Column: mmc1.docx-1-Abbreviations

Paper: PMC12284489
